Paper: PMC7673851
Gene lists read by software from the paper's tables and supplementary files (Rummagene). Names were converted to human gene symbols, whatever the organism studied; row order is not kept.

Column: ad-11-6-1623.nxml--Gene
Caption: is the most commonly mutated gene in pediatric patients with HPAH along with BMPR2. **Table 1**  Gene variants associated with pulmonary arterial hypertensionBMPR2ACVRL1ENGSMAD9KCNK3EIF2AK4TBX4BMP9
Genes (8): ACVRL1, BMPR2, EIF2AK4, ENG, GDF2, KCNK3, SMAD9, TBX4
